Gene lists read by software from the paper's tables and supplementary files (Rummagene). Names were converted to human gene symbols, whatever the organism studied; row order is not kept.

Genes (963): CLEC11A, FLT3, NARF, WDR45B, RCAN3, SULT1C2, RAPGEF4, RPL10L, LYZ, PPP1R18, FLT4, NHERF2, NFE2, ANXA1, APBB2, NEO1, COA8, SLC10A1, UFM1, MIDEAS, ITGAE, KIF13B, CACNA1C, LANCL1, THADA, GPR84, NFE2L1, SND1, BCL9L, CEP135, SLC51A, AMPD3, PARVG, EIF3A, ACACA, CPED1, ZNF48, ACSL3, MRPL23, PTPN6, SLC34A1, GTF2H1, MAFG, ZAP70, ID3, SLC7A5, UPP2, TLE1, SHTN1, RAB40C, ECE1, KIF5C, TRIM2, PHGDH, DDX56, SLC38A10, PDE4DIP, GMPR, IFT140, ZZEF1, NCOR2, ARVCF, CLCN7, SFTPD, SLC36A1, FAM13A, LGALS2, EXOC1, TBC1D8, PRKAR1B, RAI1, ENC1, HMGCL, VPS25, KIAA0930, DEDD2, EPHB3, MAML1, FBXL18, MYB, PRTFDC1, SLC41A1, NCBP3, GNG2, SCHIP1, PTGER2, CHD4, SGO2, PLAAT2, CD3D, RIN2, TMCC1, EIF4E3, LTBP1, KDM2B, ST3GAL3, MGAT4A, CARS2, ZNF689, NR1H3, STK24, XDH, IRF4, KPNA6, PIK3R2, GRK5, TRIM27, HDAC4, AXIN1, HIPK2, PCGF5, TSBP1, ASAP1, HSPA4L, GPR15, GOLIM4, HTR3A, LDB1, GAL3ST4, KLF3, CREB3L3, STAT5A, ZFP36L1, GRK4, DLEC1, COASY, PRR5L, TCN1, TUT4, TTLL5, CDYL, SIDT1, ANKRD11, DNAJC5, C3orf52, RAC1, DYRK4, BBS2, RPTOR, SLPI, ST7, ROBO1, CARS1, SERTAD3, NLK, PPFIBP2, LRMDA, SZRD1, AHCYL1, NOS1AP, RNF135, AXIN2, ACKR1, PCMT1, PACS2, SULT1E1, RFX7, ZNF438, SEPTIN9, DCN, MAP2K5, PRKAG2, SH3PXD2B, RAB11FIP3, TBC1D1, SKI, LRP5, SFMBT2, MBOAT2, SLC2A5, AKAP1, RCOR1, TRPC4AP, RCBTB2, RNF216, F2RL3, RNLS, ATP2C1, ROPN1L, AHDC1, ERC1, PMP2, MAP3K5, PIK3C2B, AADACL3, ITK, SLC12A7, GNG12, CYP7B1, DAZAP2, ATP8B4, TAGLN3, TEX2, ZBTB25, KSR1, ETS1, NPFF, SYNPO2, NFE2L2, SLC20A2, TOX2, ANAPC10, SPI1, EXOC2, SWAP70, ELOVL3, FOXK2, FGFRL1, SLC25A30, FGF11, ABHD2, SPATA21, ATN1, ARRB2, SYNJ2, GIMAP4, SLC7A11, APP, MFSD6, PBX3, NFKBIE, TSHR, LIPN, MAN2A2, OSBPL10, DRAM1, P4HB, C1orf54, MYO9B, BANP, CUEDC2, MSRA, VAPA, CTSG, CCDC141, SFXN2, BSCL2, TGOLN2, MUC4, TBCD, CLU, E2F5, PKN1, GNA12, LYRM1, FSD2, MYOM2, AMACR, INPP5D, HEXD, CDC25B, SLC25A32, ABCC5, HFE, RGS6, TCAP, XPNPEP1, BRD4, HIP1, STARD6, EMILIN1, CD244, ZC3H3, SLX9, PRDM2, PPP6R2, PRDM11, TMEM51, TRIO, NDRG1, PRKCB, EXT1, CREM, CASR, LGALS3BP, RBM23, KBTBD11, SLC1A5, CNTNAP2, TTLL4, ADIPOR2, PNPLA2, QTGAL, EPB41, PRKD3, SCNN1A, PLBD2, CASP6, NCKAP5L, SOCS3, SLC45A4, PMVK, SPMIP4, CTNNB1, VAT1, CEBPE, AVPI1, CCDC9B, CLUH, ADGRG3, CAB39, CHLSN, LAIR1, PF4V1, LYSET, SNCA, GIMAP1, NECTIN4, CYB5R2, NET1, ITPK1, CBFA2T3, TBC1D10C, NT5DC2, PTK2, JAK1, MARCHF3, TNFRSF21, SEC22A, HNRNPUL1, LAMP3, CRELD2, NFATC2IP, PDE7B, C11orf42, VAMP8, ZSCAN30, ZFPM2, NHERF1, IQCE, MAPK14, PELP1, MGRN1, RHBDF2, WRAP73, ATG16L2, SREBF1, NAP1L4, TSPAN13, TMC1, STAT1, NME7, TRIM35, GYPC, METTL9, SYNGAP1, CNTN1, ANAPC16, C4BPA, SERGEF, HCAR3, PRDM15, ENTPD1, THRA, ACSBG1, ZBTB14, WDR1, SERPINF1, DENND11, ST3GAL4, SPIRE2, WAC, ABCG1, RNF145, LMO2, METTL24, IL12RB2, MARCHF11, F10, FAM219B, FRMD4A, CDH23, PCSK5, VPS28, SLC44A2, WDR46, PIGY, FCGRT, PRSS23, NOD2, TPRA1, VGLL4, NR4A2, PPARG, KIAA0753, MICU1, SESTD1, ILRUN, CSNK2B, COL28A1, MAP7, PGD, HTT, EMCN, MIA2, ARHGEF3, SCN8A, CTSD, PRTN3, SMARCA4, B3GNT2, PHC2, EMC1, ZNF652, S1PR1, EHBP1L1, GP9, AGAP3, CEP162, IL33R, LPP, SETD5, PLAC8, RFC2, CDC42BPB, IGF1R, CLMP, KRT80, RNASE10, SGK1, SLFN13, SGMS2, CARD11, MYO5C, DST, ASPHD2, SPART, CD3E, EPHA4, TYROBP, UAP1, MAF, IRX2, VPS37C, COL23A1, GNG7, NCF2, TMEM120B, ADGRE1, CRYL1, THYN1, ANKRD22, ACOT11, C2orf68, NFIA, BCAS3, THEMIS2, TRIM10, CA13, MSI2, MOB3A, HIPK3, KLF5, FN3K, CDC42EP3, PLCG2, CD83, HOXB2, ADAP1, MACC1, TP53RK, BABAM2, LRRC27, GHDC, MPZL1, LTA, CCDC92, ZCCHC8, WDR20, TRAF5, NOL4L, TLR6, AHRR, NEK7, TFDP1, FUT4, NAV1, MACROH2A1, TNFSF13B, UBE2W, DCAF17, SLC43A1, MS4A3, BCAN, JAK3, VMP1, DNAJB12, LCK, FAM171A1, EEFSEC, TNFRSF8, SLC16A3, AARSD1, CRHR2, KCNQ1, MMS19, PNOC, CHRM3, ARNT, EML5, SYNJ1, RGL2, ZNF552, ERICH1, SORBS3, TRIM39, CFAP53, AMBRA1, ZSCAN9, ATG4D, MAML3, HPCAL1, CAMKMT, RANBP9, ERCC3, IFFO1, PSMB7, ITGAL, ZNF385B, FAM53B, AGBL2, FCER1G, BORCS6, ADORA2B, KLHL18, FMNL1, RYBP, FBXO42, GSTA4, CHSY1, GPR65, ZNF516, CDKAL1, ANPEP, ERN1, N4BP1, ZNF823, SEMA7A, HTRA4, SYPL1, MCM2, ARRB1, HOXB3, USP3, GNB5, FBP2, TMOD2, SLC15A4, DAPK2, GP5, TMEM177, ZNF709, GAK, LIMK2, IFI16, PAPSS1, CNTRL, IRX1, RABL6, DHRS9, DUS2, INHBC, CLRN2, USP24, NSFL1C, TGFA, MCU, TAPBPL, UPF1, VOPP1, LST1, TRIM38, LZTS2, SUSD6, FBLN7, PRDM8, ENDOU, STK40, PRR7, ZBTB20, TAB1, DNM3, MINDY1, LAPTM5, C1orf105, CD80, CAPN14, NADK, NRIP1, PILRA, NXPH3, RFX8, NRP2, NFATC1, PILRB, RMI2, PIK3CD, MSRB1, IL10, XPO4, PHACTR2, BAHCC1, ERI1, HHEX, UBASH3B, KIF5B, PXT1, P2RX1, HHLA2, COL11A2, OCSTAMP, ETV3, BMPR1A, PAG1, NCAPG2, SLC11A1, EXOC4, APBA2, GABBR1, ASXL2, TMEM45B, PDE6A, RPN1, FAM161B, BCL6, GSTCD, PIP4P2, NPM1, PLEC, KRT23, INTS6, LOXL2, CHD6, TAOK3, PRRC2B, CAMKK2, IPO9, EHMT1, ARHGEF10, PRICKLE2, AKT3, ZBTB16, ETV5, ERG, MSRB3, PTPRE, AVPR1B, IL21R, IL40, PFKFB3, DSE, P4HA2, HCN1, UBE2L5, MEOX1, BCL2, SYNGR1, RERE, AFF3, IL5RA, SMIM3, USP47, NTNG2, PHOSPHO1, SMC3, AGPAT4, TOMM70, GABRR1, ELMO1, LTC4S, PRR16, KIAA0513, LBH, BEND7, CHD9, CMIP, USP22, AHNAK, ZDHHC14, SLC39A12, AP1G1, ZBTB18, IL2RA, HLA-DMB, CLEC5A, RTEL1, ARSB, XXYLT1, CHD3, LYN, BCL3, BCO2, DHCR24, GPR15LG, RAD51D, MTIF2, PPM1F, IL32, RAB38, LMTK1, ITGB2, HECA, FES, NCALD, SMCO4, RNASE3, ARID1B, RREB1, CD247, VWA8, CD302, ATP6V1E2, SMYD3, WIPF1, KRT13, RBPMS, RAB37, TNFAIP8, MTHFD1L, YWHAG, IGF1, FBXO31, SRRM1, GPR68, DCTN2, PDCD11, JARID2, GGT1, BAG6, CIROZ, TIMP2, ZPLD1, GSE1, VPS53, TET2, NR1I2, GFI1, LY6G6F, EFCC1, TNNI3K, HTRA1, HIF3A, ARHGAP26, OSBPL5, SIRT5, IL19, PRKCA, UBASH3A, ATF7, ATP2A3, MAD1L1, SLC23A1, CLXN, CPSF4L, CPOX, EAF2, KIAA1549L, PLBD1, TRIP6, ATXN1, LPIN1, MAP3K2, KRT40, TOLLIP, ETV6, SLC24A4, TIE1, SDHA, SPRYD4, MAS1L, LGALS12, HIBADH, CD38, ATP10A, DAZAP1, FOXK1, SPIDR, NACC2, ELANE, SH2B2, UGGT1, SDF4, MAEA, S100A2, PRG2, ZEB2, NCOA4, STING1, RPS6KA2, PROM1, RAB31, TMEM63A, CXCR1, HSPA2, AP2M1, CTSZ, IGF2BP3, FRMD4B, VRK2, CHST11, PRSS57, CXXC5, PLAA, SPG21, AVIL, ACVR1, EP400, CLINT1, TEX12, SERPINB7, COPS2, SPATS2, SLC5A6, CRTC2, RPS11, SVIL, FGGY, E2F3, ICA1, PAFAH1B1, SLC5A10, TAP1, ZC3H14, ANKRD33B, TSPAN18, MYO1G, CDK19, TSPOAP1, CLEC4A, ARID5B, TVP23A, ACAD8, SMG6, GSG1, ACTR1A, PIK3IP1, ANKFY1, USP34, CPT1A, FHIT, ABCC2, TRAF3, ASAP2, SMIM14, SLC25A24, SLC43A2, COL25A1, COX19, AKAP10, CHST15, EIPR1, CCNY, PYCR2, MEFV, RIC8B, RNF14, PITPNM2, RNF39, FAM107B, TP53BP2, SUN5, KCTD2, RAD51B, EBF3, HK1, ABCC1, CLCC1, AIF1, DDAH2, UBAC1, COL18A1, TNFRSF10C, LY9, HLA-E, SSBP3, APOE, AQP3, ESR1, RUNX1, PWWP2A, MRPL48, ACSF3, CD59, SEL1L3, CUX1, CPNE6, IKZF4, ZC3H12D, SLC9D1, HIPK4, OLR1, DENND4B, SLCO3A1, CHD2, SNX20, TLCD3A, SBNO2, RASA3, TBC1D16, DTNA, DCPS, NOL8, PLEKHB2, TRA2B, UMODL1, PPL, CD300LB, ETV4, STK35, CERK, TC2N, FNDC3B, ARAP1, CARD10, ATG7, CBX5, ARMH1, GYG1, IGFBP6, CTNND1, MAP3K14, DOK3, MAPKAPK2, ZNF423, XYLT1, MLLT1, ADAMTS14, LMNA, RARA, AIM2, TXNRD1, MINPP1, ARID3A, PPP2R2A, GHRL, DENND3, EIF4G3, DOCK2, BHLHE40, PHAF1, ANGPT4, ACOX2, FRYL, KIAA0319L, RSPH9, ACADVL, NLRP3, FAM174A, SERINC5, DPYSL2, PNPLA1, PEX5, NIBAN1, INPP5A, QTMAN, CREG1, ZNFX1, CDIP1, S100P, WIPI2, MORC3, DOT1L, CD82
Column: rsos200872supp7.xlsx-ForSubmission-Nearest_Gene
Caption: Table S2

Genes (1004): DCST2, ARHGEF7, TAL1, MRC1, TCERG1L, WNK1, RFTN1, MTNR1B, IFNGR2, NCALD, CEBPA, IKZF3, FOXO3, TNFAIP2, JAZF1, H2AC12, KCNQ1, PRKAG1, PROX1, ARL15, TTLL7, SYF2, KCNJ12, C8orf34, APOA5, FAS, C1QTNF6, GPRC5B, HIF1AN, VPS26A, RIPOR2, BCAT1, MEIS1, DAAM1, STAC, SASH1, TSC22D2, CA10, DCD, GALNT9, LY86, PLS1, TAFA2, NECAB2, RMC1, LCP1, GORAB, TNFRSF13B, PPARGC1A, JDP2, ROPN1L, CD69, CMIP, ZNF169, PRKCQ, PFDN4, PTBP2, SLC26A9, COL4A4, CPNE8, BMP4, PCBD1, SLC16A13, GC, SERPINA10, REEP3, ARHGAP18, CCNJL, MAST2, TRIP11, TNFRSF19, EDC4, RNH1, HTR3D, GLIS3, ARHGAP40, ZNF804B, RARB, FBXL17, ALCAM, HNF1B, TLE3, TNFRSF1A, MYH9, HMG20A, KLHL22, HIVEP1, PCSK1, TMEM182, SORBS1, OLFM4, DENND1B, CBX1, KCNK3, HLA-DQB1, CDKN2A, FILIP1, PDSS2, AUH, CCDC102B, RASA2, RABEP1, HLX, CXCR5, SOX5, PDXDC1, DNM3, CCDC85A, PATJ, SIRPA, GCK, NEBL, PDCD6IP, PDK1, SLC25A36, HSD17B12, NMU, WDR4, RERG, SHISA6, NKX2-6, CYTL1, MSMO1, AXIN1, CYBA, B4GALNT3, NGF, FANCL, SEMA6C, PITPNM2, GDF5, SF3B4, ROBO1, ZBED3, PRC1, KCTD19, UBXN11, HCAR2, RYBP, ATP2B4, LCORL, P2RY2, MERTK, SLC29A3, CDK5RAP1, PTCH1, FAR1, LOXL1, CRB2, ATP13A2, THADA, LPL, PTGER4, GNPDA2, NOD2, C6orf118, ZC3H4, QRFPR, MTOR, PSMG1, TOP2A, MACROD1, HOXC13, RD3, IQCE, SLC39A11, SPATS2L, OTUD7B, SGCZ, DYSF, ZC3H11B, PLEKHA1, UGT1A1, ANXA1, LRP8, DHH, BMAL1, FARP1, NFKB1, HMGA1, CACNA1E, AFG1L, MYO10, KLHL31, NFE2L3, SGSM2, NRXN3, SLC46A3, BCL2L15, CRYL1, SLC2A2, MAP3K1, CSNK1G2, EPB41L4B, SLC35D2, VWC2, PDS5B, ARHGAP33, B4GALT5, NDUFA8, PPARG, PPP2R3A, ISX, GGNBP2, ABLIM3, ACAN, SUCLA2, HFE, SEMA5A, GRM7, ADAP2, ZNF678, GALNT13, CLIP1, ATG16L1, IGF2BP3, DAPK1, FADS1, DAG1, HECTD4, HHEX, KCNH7, NDST4, NCOA6, HOXC5, FYB2, LARGE1, RPA3, SDHAF4, LMX1B, COL6A1, SH2B1, SINHCAF, INS, L3MBTL3, ITIH1, LEP, NYAP2, MACROD2, PLXNA4, HUNK, ADCY5, CRADD, DNER, MGAT1, HLF, PRKCB, MRAS, ZNF365, FAM241B, CTLA4, KLHL2, CARD9, PGM1, PCDHAC1, SKAP1, ZFP64, KLF13, LEMD2, INTS7, ANKH, BACE2, UNCX, PLCL2, GCC1, ZNF512, HOXA11, LEPR, HIP1R, NFKBIA, PDE3A, ITGB6, AKTIP, EHBP1, CCNE1, AK5, PTPRT, ANO6, TRIB1, NR1H3, CXXC5, ZNF664, NAV3, SOX11, MAGI3, KCTD15, PRKG2, PSMD6, FGF2, LAMA1, CDC14C, GPR61, ALDH2, HDAC9, CDCA7L, ST8SIA1, AGER, SLC7A10, SUOX, SMIM13, LINGO2, PTTG1, TGFBR3, ADGRL2, OTUD4, HIP1, NPR3, IL12A, FAM81A, IL23R, CCDC102A, ZNF423, SLC22A11, GNB1, CADM2, GRB14, C2CD4B, SPIB, SHANK2, RAB27B, BRAP, SPATA33, SUFU, ACHE, G6PD, SRPK2, ASB3, SLC24A2, USP6NL, TFAP2B, HMGA2, IGF2BP2, DCC, EYA2, IL7R, BUD13, ZPLD1, IGF1, SNX10, TP73, KLHL1, PON2, ZMIZ1, EIPR1, INO80E, MLXIPL, LOX, CAMK2B, FN3K, HLA-B, DCLK2, LEKR1, LIPC, KCNN3, CCNL1, MCTP2, PLXND1, BMP6, HNF4A, MTMR11, DGKB, TRIM31, KLHL42, CDK6, BET1, TULP1, IKZF4, PLPP3, ANKS1B, BCL11A, BCL2, SPRY2, PTEN, TNFSF18, TRAM1L1, CLMB, KIF11, IL12RB2, KCNK9, APOL1, CNPY2, SLC30A8, SLC28A1, RALYL, KLHL32, TMEM163, ABCB11, TM6SF2, GALNT10, TYK2, PCDH17, COL13A1, SPINK1, ZFAND6, NT5C2, FIGN, ELAVL4, PPP2R2B, SLC31A1, PARVB, GRAMD2B, ZNF626, JADE1, GNL3, SEMA6A, TCF7L2, ZNF536, DOCK4, KRCC1, TNFRSF1B, HNF1A, SLBP, RPS11, IL18R1, INS-IGF2, HHIP, KCNE4, ST6GAL1, RFLNA, IL27, FNDC3B, INAFM2, FGFR4, MAD2L2, MAGI1, PTPN13, SUZ12, SERPINA3, SPTB, CLEC16A, COL16A1, THBS3, HMGXB4, KCNJ2, CASZ1, UBE2E2, MOV10, CD93, CPEB4, PTPRU, LBH, CD40LG, SPAG17, TMEM160, MAEA, ZNF665, FER, NELL1, CREB1, STPG2, TLE4, RBFOX1, POLE, IHH, CRB1, ARHGAP22, RBMX, ZBTB10, PPP1R12A, TRAFD1, C1GALT1, ZBTB38, CTSH, UBE2R2, LRP1B, G6PC2, C4orf33, INTS8, PPARD, HLA-DRB5, OR12D3, PLPPR4, CALCRL, DLEU7, ITPR1, ETV1, PDZK1, ADGRG6, ADIPOQ, AGBL1, STXBP6, CELF2, NTM, SOX6, RNF6, TMCO5A, CCN4, IFIH1, DUSP9, ABTB3, HERPUD2, FUBP1, SERPING1, ATXN2L, GIPR, TBX15, LAMA2, TNFSF15, IRF5, TLE1, TNRC6B, AUTS2, CSF1, IL20RA, PIEZO2, REG3A, ADCY3, WDR37, PRRX1, GLRA3, PTPN2, UMOD, CD226, DEFB112, ZPR1, MUC1, CARMIL1, DPYD, RSPO3, POU2F1, GPSM1, RAB38, SLC22A12, NRG3, TRIM66, FPGT, OAS1, MAP2K5, PHGDH, MPHOSPH9, SLC22A23, ASB4, SLC2A9, BTNL2, FCRL3, ADGRL4, NID2, FGGY, ZNF608, TAP2, KCNK16, ST6GALNAC3, USP37, WNT4, WWOX, DCLK1, CTAGE1, ERAP2, HS6ST3, ATP8B2, ACAP2, ZNF12, PGPEP1, MED13L, LYPLAL1, LPIN2, VIRMA, CCDC88B, PZP, ZFAT, STAG1, MFAP2, MYL2, CRHR2, RCAN2, PTPRD, CTBP2, CPLANE1, MBOAT7, GPR139, TLR4, NMNAT2, UBL3, GPATCH2, CCDC66, JAK2, CUBN, GRP, B3GAT2, PEMT, PRKN, CPNE4, CHL1, TUFM, ANKRD55, PCDH10, SEMA6D, MACF1, GRIN3A, BDNF, BOD1, SPAG16, PLG, COBLL1, MEX3B, ABCG2, CENPW, PSMC3, RETN, NPAS3, PBRM1, NOL9, RASGRP1, MSC, ZBTB20, SBK1, CCDC121, GJB5, TMEM132B, SLC10A6, KCNJ11, MTIF3, PPP1CB, NXPH1, FAM13A, EFEMP1, OR8U8, KDM4C, TEX36, TENM2, EEPD1, ASTN2, IL5, RAD23B, TNNI3K, NT5DC2, CRY2, PPM1A, GALNT16, ZP4, PLXDC2, ADAMTS2, MADD, ZNF101, NID1, GPR35, SPTA1, HDAC11, HS3ST1, INKA2, PCDH18, SRR, ACAD8, SLC32A1, TRMT9B, RAD51B, RBFOX3, CLK4, SYT4, APOB, RFX7, MRPS22, KLF14, TLL1, NEGR1, LPP, TRAF3, TMEM154, FAF1, DEPDC1, ADAMTS3, QSOX2, YIPF7, TP53INP1, VPS13C, SLC14A2, PANK1, FDFT1, GCKR, TENM4, TSBP1, ETV5, KSR2, PDX1, ADRA2A, HK1, GMDS, ATP2A1, FOXP2, MC4R, SLC22A3, PCDH15, EZH2, PTPDC1, DENND1A, PAX7, SLC25A37, GNAS, CBLN1, MYO18B, NFIX, C2CD4A, ADAMTSL3, CMYA5, HOXC12, ADAM12, RREB1, AGBL4, EFNB2, IL12B, FGF9, MYSM1, ARL14, CCNQ, CDKAL1, LRRK2, NAV1, EPHA4, PEPD, INSR, CCDC91, ZBTB35, BMP2, LARP6, GALNT2, PPP4R3B, UBE3C, POMC, MAB21L4, ITGBL1, RPS12, ADAD1, ADCY9, DDC, LIN28B, IGFBP2, RGS5, PDZRN4, FBXW11, PCSK5, AGO2, STAT4, ADARB1, ELP3, SEMA3C, YKT6, GOT1, LRFN5, ICOS, UNC5D, SPATA31H1, HSPA12B, IFNGR1, SLCO1B3, MPP2, PLA2G2D, VEGFA, YIPF1, ABLIM1, BCDIN3D, ARHGEF3, FLT3, MTCH2, POU2AF1, GP2, GPC6, NPBWR2, DLG2, PCBD2, ATG4C, CDKN2B, HLA-DQA2, GCN1, NLRC3, APLF, DDX42, NOS1AP, FBXO8, CAPSL, CCDC92, ITGB8, ANKRD30A, FAIM2, KLF9, FTO, HNF4G, CETP, PRKD1, FREM2, TAB1, PNPLA3, LPA, MMS22L, CCDC171, PAX6, ELOVL4, HLA-DRB1, EIF2AK4, SMG6, ILRUN, LURAP1L, RFT1, SFXN2, SERPINH1, VSTM2A, DMRTA1, MAGI2, DOT1L, CDH13, CNTNAP2, FAM120A, FMN2, ZDHHC21, KLF12, IL2RA, ZNRF3, GRK5, QPCTL, DIS3L2, ANKS1A, IRF4, C12orf42, SLC22A2, RPTOR, CFAP20DC, DNAH10, G6PC3, CTNNA3, RHBG, ITIH4, SLC39A8, LGR4, SPIDR, PTPN22, CNTNAP1, POC5, UBE2E3, GBE1, TCTN1, HS3ST5, SLC22A4, WDR19, PCNX2, KIZ, FPGT-TNNI3K, TOX, AFF3, SMAD6, ITGB3, TMPRSS6, NCAM1, PEX5L, NAA25, NIPSNAP3B, TRIM9, ADARB2, SH2B3, WFS1, HS6ST1, CRACR2A, PPP1R3B, ERBB3, CYP7B1, GNAT2, SMAD3, MTSS1, MYO9B, IRS1, TNFRSF6B, ACMSD, COL25A1, ERBB4, FSHB, JUND, RNF24, CHFR, STK33, CSMD3, CD80, BLTP3A, SPATA17, HOXB6, NKX2-3, MDFIC, GNA12, SYCP2L, OR4A5, FRS2, BRINP3, KLC1, BACH2, CALCR, OR4C15, RNF7, CCK, NIPAL2, DOCK1, GLT8D2, COPS8, RPS6KA4, SLC67A1, CACNA2D1, AP3S2, RHOU, ROR2, DGKI, ATAD5, XRCC2, SLC24A5, METTL8, CSNK2A2, ARAP1, ADAMTS17, HTR1A, EFR3B, CPS1, MMADHC, DUSP26, CDC123, CLSTN2, NCK1, DMXL2, TENT2, UBASH3A, TMEM18, LRATD1, IL2, SWI5, SSBP3, ZFAND3, BTBD7, CACNA1D, SLC38A6, CYP19A1, CABLES1, NXN, FUT2, CLVS1, PKD1L1, CPN1, KCND3, PLAG1, DNMT3A, GSDMC, SYT13, ENG, GRIK1, SAMM50, POU2AF2, EIF3H, ABCA1, CPA6, ANXA2, ETS2, SRC, ANK1, GRID1, CD47, SNX7, MYEOV, KCNG3, FHIT, SEC16B, YWHAZ, ADCY7, TGFB2, TSEN15, RAB3GAP1, AKAP6, TAF4B, KAT8, OSBPL1A, LIMS2, PHACTR2, CEP295, IL10, FNBP1, IL2RB, ORMDL3, HECW1, ERCC4, TOMM40, ADAM23, LTBP1, PACSIN3, TENM3, CTNNA2, HLA-C, MCM6, CR2, SLC9A9, THSD7B, ABO, F13B, MPHOSPH6, MON1A, VRK1, EPHB1, FADS2, LIMK2, SCARB2, ADAMTS9, SCAND1, RALGAPA2, PALM2AKAP2, MICA, CORO7, BRD7, PRMT7, ALK, IL21, ADAMTS10, CADM1, DYM
Column: rsos200872supp6.xlsx-ForSubmission-Genes
Caption: Table S1

Paper: PMC7657920
